Paper: PMC5725494
Source: Rummagene, which extracts columns of genes from supplementary tables. Genes are given as human symbols even where the study used another organism, and not in the table's order.

Column: 41467_2017_2146_MOESM4_ESM.xlsx-GFP-RQ4-TCA_full-Supplementary_Table_1_Identification_of_the_proteins_pulled_down_with_RECQL4_by_mass_spectrometry
Caption: RECQL4-interacting proteins were IP with GFP-RECQL4 from HEK293T cells and analyzed by mass spectrometry. CDK**1**  Supplementary Data 1
Genes (1310): MTA2 FAF1 DNAJB1 EIF3A EIF4E2 IGF2BP1 FAF2 HNRNPA3 AKAP8L FUBP3 DHRS7B SYNCRIP KPNA2 PRKAR2A EIF2AK2 ANKHD1 STRAP GTF3C3 RPL11 VAPB CHD4 MCAT CPNE3 TKT RPL21 MRPS23 STEEP1 RIOK2 EFTUD2 AASDHPPT ENTR1 POLDIP3 RPS15 PLOD2 COPS7A TRIM26 TFB1M PDHA2 PSMC3 HADHB EIF3F ATP1B3 DHX36 U2AF2 CTNNAL1 DHX15 EIF5A TCOF1 PDCD2 UBXN1 RPL9 TBL2 MRPL46 HP1BP3 PGRMC1 IFT88 TUBA1A PAF1 CSNK2A2 ANAPC7 RPSA SH3GL1 MRPS33 FAM120A SMU1 MRPL24 FIP1L1 ILF2 MORF4L1 RTCB MRPL23 GNAS STUB1 HDAC1 SEC16A ANXA2 TUBB RPN2 PC SNRPA1 SSB KPNA3 MPLKIP BRCC3 RANBP10 PDIA3 EIF2B2 DICER1 CCT5 MCM2 SPIN1 CDC27 RNH1 DNAJC10 G3BP2 NUP50 HNRNPM HSPA8 CBX3 SSR1 KPLCE ISOC1 ZNF207 POLR2H SUGT1 SLC25A22 CUL3 USP34 TCP1 SF3B4 GSK3B DDB1 ATG7 SNX9 EXOSC9 ZNF148 RUVBL1 EIF3M ARMC8 HNRNPCL3 ZFR RPL35A ORC4 DNAJB6 RING1 SMC3 SRSF6 CDC37 PMPCB UBE2L3 SRPRB RPL10L ADRM1 PDLIM5 AAMP LANCL1 SNRPD3 RPAP1 PPP6C SNRNP200 RPL26 SEC13 HPRT1 CPVL EIF3H FXR1 RAD51C DENND6A MRPS25 NOSIP KAT5 ALYREF TXN NSMCE3 TMEM80 IQGAP1 BUB3 NDUFS8 MRPL45 RPS3 MRPS14 EIF3D CACYBP STK3 GPN1 MRPS5 SLC25A4 PSMA2 TRA2B API5 RACK1 PTCD3 ELAVL1 ANAPC10 PSMD3 RBM34 PRDX1 AHSA1 LUC7L2 ANAPC1 KHSRP MOV10 PPP6R2 RPL18 DNAJC7 SARS2 C1QBP ZNF333 QPCTL PSMD7 RPL28 TRAPPC4 IFT56 GDI2 ANAPC4 HNRNPA0 SPTLC1 EIF2B1 SSR4 CDSN RPAP2 DDX39B SLC25A5 RPL37A DEPDC1 TBR1 ADNP NUP155 EXOSC7 G3BP1 POLR2E SF3A3 PSMC1 EPRS1 CBX1 POLR3D GTF2I CRKL HACD3 DNAAF10 ABCD3 RFC5 GTF3C2 TMED5 RPS14 HNRNPLL RPL14 RBBP4 EIF2S1 CCDC86 GLDC MCM7 ARF1 HSPA4 SNRPD1 IARS1 SRP54 SRSF3 FBXO22 GFAP DHX9 CCDC8 PPIA PLS3 FANCD2 ARPC4 YWHAH PRMT1 BCR GATD3 CLNS1A DCTN2 ELOB HSPH1 DLST RRP1 DDX52 SNRPB UBA1 LDHA SRP68 PPAT RPS10 AFG3L2 PSME1 TMA16 YPEL5 STOML2 RARS1 HNRNPU ANGEL1 TIMM23B DDX5 SLC25A13 PSMD2 TFB2M PHF6 PPP2CA ZNHIT6 ORC3 STAU1 ANAPC5 HNRNPDL POLE3 SUN2 CUL4A UBR5 ACBD3 EEF1E1 TUBB2A EIF5B KRR1 ASNS DNPEP MAT2A NECAP1 C5orf22 RPS6 RPL27A AIMP2 GPN3 RBM22 LRRC1 WDR82 KPNA6 RPL19 RCC1 SMARCA1 KBTBD6 OPLAH DARS2 DHX32 TIPRL RECQL4 POLR2A HNRNPA2B1 FAU NOP2 ARHGDIA KCTD5 KIFBP CCT6B GAR1 PPIE CARM1 SNTB2 TNPO1 EXOSC5 CAND1 CHAF1B SPG11 PTGES3 IFT74 SLC16A1 RAB5C MRPS18B YWHAZ SAAL1 CCT8 NUSAP1 DHPS BCCIP ALDH1B1 CDK2 BAG2 CNN3 INTS9 SLC3A2 SLC7A5 YME1L1 HSPD1 PNMA2 MCCC2 CORO1C GTPBP1 AMER1 RPL6 HEXIM1 IPO9 ATAD3A TRAPPC5 ANKRD28 LRPPRC RPS19BP1 KDM1A YWHAE FBXO3 CTNNA1 HYOU1 CTBP2 PRRC2C RNF220 MYL12A CCDC137 DNAJA1 ADAR VCP CDC23 RAD23B SF3A1 LARP4B MPDZ HAX1 GTF3C1 SUPT16H DHX40 RPL24 MRPL18 ABCA2 ATP5F1D CDC5L SDAD1 UBXN7 PSME2 CAPZB TSNAX WTAP RPL12 LARS1 YWHAG PRPSAP2 MAPK1 URI1 RPS2 TMED2 ACTA2 EXOSC3 EIF2S3B MYBBP1A CLPB ATP5F1A DDX3Y IQCB1 CDC16 CFL1 PCBP1 PMPCA AIP GNL3 NCAPG ASH2L MRPL27 MRM3 SCFD1 PPP5C NT5DC2 DCAF1 MRPL15 CAMK2D UCHL5 RESF1 PPIL4 TUBAL3 TECR ACTB CSNK2B WDR87 FLII COPS7B H1-2 PSMC6 PTBP1 ZSWIM8 TPI1 NAP1L4 GLRX3 RNMT RSL24D1 COPS2 CTBP1 IGF2BP2 ADCY10 RPS17 HSP90B1 PGAM1 HSPA6 RPL18A BAG4 ARHGEF2 ARIH2 CPSF2 SEC24C HNRNPC UQCC5 DDX28 TTC4 POLR2G DTNA PPP1CA PTCD1 PABPC1 RANBP6 SAP18 PFDN2 RPL23A PSMA4 MYO1D MRPS28 SRSF4 CHD3 BAG5 RBFA RIOK1 PJA2 NDUFA9 CCNB1 RPL30 CSNK2A1 ATP5F1C TBC1D4 PRDX3 RFC2 LSM8 RPL31 INA RALY COLGALT1 TUBA1B LMNB1 NCBP1 SLIRP MRPL14 LIN7A ISOC2 TARS2 PRDX2 MALSU1 RPS28 PPA2 LSM14B DDX24 ZC3H8 RCOR1 DNAJA3 SMARCB1 EIF3I ACTR3B RPS24 XRN2 CDC45 FTO PSMA1 MRPL43 RTRAF VPS18 RPRD1A CSE1L ZFP91 CAT TUBG1 EEF1D H1-0 PTDSS1 EIF2S2 PPP6R1 CNN2 PSMD9 YWHAQ DRG1 FARSB RPL7A ATXN2L PRPF19 PIGT P4HB PRDX4 DUT POLRMT HSD17B4 DIMT1 MTHFD1L SF3B2 U2AF1 EEF1B2 PRRC2A DDX3X COPS8 MPHOSPH6 CAD NONO SF3B3 TSR1 NDUFS3 TTC6 ABCF1 NUP37 IMMT RPS9 ZNF346 FASTKD2 CTPS2 TRAPPC3 TTLL11 MRPS24 UBA52 RANBP2 DNAJA2 SKIC8 WDR5 DDOST SDHB PARK7 CCT2 TUBB4B DENR RNGTT H2AC4 HSPA1A CTPS1 RPS20 DNAJC16 YBX1 TUFM PRPF4 CDK4 CHST9 SLC25A48 MRPL4 CST6 BRIX1 USP7 PSMB4 PSMA8 HNRNPH3 RPS16 RPL15 SMNDC1 EXOSC4 EWSR1 MRPS2 MRPL10 ASB4 LDHB LARP4 PAICS FAM91A1 RBM14 PTRH2 ZBTB10 HNRNPH1 TEFM TUSC2 CPOX GRB2 ZNF638 FLAD1 ZC3HAV1 MRPL41 RPL26L1 HNRNPD PEG3 EMD LMNB2 MRPL30 LSM4 MTREX HOXA5 PPP2R1B RPL35 PRG4 ATP1A1 INSM2 CS GID8 RCC1L RANBP9 TBCK DLD GPS1 PRKAG1 MRGBP GATAD2A H2AZ2 PKM PPP6R3 RBBP5 CYB5R3 MIF RIOX2 PCNA SND1 HADHA TMEM33 PRKACB EBNA1BP2 ANKRD30B NAP1L1 ELP3 AP2A2 GANAB AHCY SERBP1 MTAP HSPA2 AIMP1 EFHD2 SHCBP1 PLS1 RPS26 PDIA6 AZGP1 CIAO2B GRPEL2 MRPL37 NDUFB4 RPL8 SET MDH2 PALS1 RPL10 PRDX6 NUDC MRPL17 PELO H1-1 PANX3 NOB1 PSMD12 RSL1D1 SRSF10 RPS11 EXOSC6 UQCRC2 EIF6 SRPK1 TSN PSMA7 BYSL ANP32A MRPS22 ASCC2 MRPL3 PBK RBBP7 PSME3 ENO1 RPL36 ELOC TRIP4 ICE2 LRRC59 TRMT1L RPS27L RPS23 HNRNPR RAB10 MTERF3 MAP1B GLO1 UGGT1 IFT70A TRRAP IPO8 SAMD4B RPL34 TUT1 HNRNPA1 YWHAB RPL29 RBMX ARK2N AP1B1 LRRC41 PPIH NUP43 VDAC2 PSMC4 USP11 MRPS35 MRPS7 PLK1 RPL36A WDR6 DUS3L PFN1 PCMT1 WASHC4 CBS TRMT112 HSPA1L POP1 TNPO3 CHTOP HSD17B10 TXNDC5 EXOC3 PABPC4 TARS1 LSM3 DDX6 SMARCD2 BLMH NASP SEC23B DBT HEATR3 OLA1 PSMC5 HSP90AA1 MYL6 KIAA1143 PSMB3 MAGED1 IFT27 PLOD1 HECTD1 RPAP3 MAP1A WDR11 HNRNPF NELFB RPL32 MAEA HNRNPAB SNRPF CCT4 HAT1 PDHA1 DNAJC9 PRPF8 WDR75 CAPZA2 RRBP1 XRCC6 SRP19 H1-4 SEC61B EEF1A1 MED17 ZFYVE16 AP3S1 NUCLEOLIN GDI1 CIMAP1D DPM1 PIH1D1 EIF3E RPS12 TRAP1 PSMB7 YBX3 PRIM2 ERAL1 EIF4A3 TFAM TOMM34 SKP1 TCF25 GAPDH SLC25A11 SRSF7 ACAD9 VPS29 TRMT11 MAGOHB RPS3A LARP1 CLTC NPLOC4 PGAM5 HSP90AB1 ALDH7A1 EXOSC10 SEC23A RPS5 TERF2IP IPO5 RPL22 COPS4 ASF1A PSMD11 METTL17 MARCKSL1 NME1 RPL4 DLAT SIRT1 MTHFR SNRPE PSMA3 PSMB1 MRPL2 HMG20A RANGAP1 GGCT MRPS10 FTL KHDRBS1 RPS13 RPS8 ELP4 TMED9 SMARCE1 CKB EIF3G CDK9 UTP14A EXOSC8 HSPA14 TRMT10C RPL17 ALDH3A2 SNRPD2 PPP2R2D TSLIG3A MRPS9 RANBP1 HSDL2 PYCR1 RAN TAF9B AP2B1 IPO7 AHCYL1 C1orf174 RUVBL2 PASK PARP1 WDR5B PHF10 MOGS CTTN TMOD1 RAD18 EIF3C TUBB6 MATR3 NAGK GINS4 MRPL44 HSD17B12 TBP NTPCR ANAPC2 H1-10 LSM6 KPNB1 GART LMNA ATP5MK LANCL2 USP15 NUP88 EIF4G1 LACTB RPL7 SRSF9 RFC4 POLR2C DHX30 ECSIT HMCN2 HUWE1 RPL10A RPLP1 PSMA5 DKC1 PPP2R2A NUP160 MRPS27 MRPS17 PSMD1 LBR PRKAR1A LSM7 HSPA5 TARDBP RPLP0 ALDOA COPB2 UNC13B ERP44 MRS2 PBDC1 RFC1 TTK CUL4B SBSN MRPS34 FUS PHGDH CSNK1A1L RSAD1 LMOD2 MMS19 ARFIP1 MRPL19 PPP2R5E RPS18 YARS2 HDAC6 SFPQ CTNNBL1 MRPS21 GYS1 SLC25A12 MRPL21 RPS21 EEF1G CCNT1 FARSA RPL5 HNRNPH2 MCM5 ACTN1 TSHZ3 KARS1 EIF4B RPL13A MRPL9 COPS5 H2BC1 HCFC1 NSMCE1 PCNX1 RPP30 CDC42 HDAC2 SLC1A5 ZNF768 SSBP1 CSNK1D SNRNP70 PSMB5 PSMA6 PHAX H3-4 MTA1 RPUSD3 MAP7D1 GATAD2B LONP1 TARBP2 RAB1A CSTF3 SLC25A3 ZNF326 KPNA1 ACTL6A HNRNPUL1 LSM2 ARIH1 PPP1R12A PCGF5 CCT3 FBL ATP5F1B MRPL49 RPS25 POLR1C PCBP2 PSMB6 VIM H2BC3 LYAR HDHD5 MCM10 RPS4X RAB5A PYCR3 NOM1 CAPZA1 MRPS30 PFN2 KCTD1 PNO1 AP2A1 MRPL55 CHCHD3 MTMR3 CKMT1A ACTR1A GYG1 DCAF7 DAP3 SRP72 MTDH CUL2 PPP2R1A EIF4E DRAP1 FNTA NMD3 TMED10 DDX21 BCOR NUP93 NUDT21 DDX17 RPS19 THUMPD3 SRP14 IMPDH2 HTRA2 SMARCC2 CEP78 SETSIP NDUFS2 TRIM41 MCM3 MAPK14 TSLIG3B NUP205 PARS2 MYL6B ARMCX3 PCCB ACTR2 VDAC1 XPO1 MRPL11 SEH1L NRDC SLC25A6 TRIM28 PSMD13 IFT22 IRS4 MRPS6 PPP3CA SSRP1 WDR77 SF3B1 POLR2B TUBB3 SIMC1 APBA2 RPS15A MTHFD1 NAE1 FASN MRPL13 GPRASP2 KIF2A ILF3 NPM3 UPF1 CUL5 SDHA PRIM1 EIF4G2 PABPN1 DDX1 RPA1 PPM1G NPM1 SPECC1L EIF3B AK6 CSDE1 FKBP5 FAM199X WASHC1 NOA1 AP2S1 CTNND1 RRP12 GMPS PLRG1 RPL27 MORF4L2 USP9X GTF3C4 HNRNPK ACAT1 PDHB LTV1 CDC34 RPP38 COPS3 SART3 MRPL28 PRPS1 RPLP2 RPL23 PIP5K1A IFT57 EXD2 CCT7 COPRS GINS3 CCAR2 POLR3A BTBD7 RBM8A ORC2 CUL1 MRPL1 SNRPB2 PPP1CC MCM6 RPRD1B NUP42 MAGED2 PARP16 PSMD8 MCM4 CKAP4 EIF4A1 HDLBP PYCR2 AIFM1 CDK1 PSMD14 SARNP ASCC3 LSM12 SEC22B NCBP2 ANAPC16 VPS35 MRPS26 IGF2BP3 ELP1 ISY1 CHLSN MBD3 TUBB1 MRPS15 DHX57 PSMC2 PRMT5 COPS6 MAT2B GSTM2 HSPA4L VPS33A RPL13 IFT46 ZC3H15 PSMD6 HSPA9 RNPS1 SLX9 ANKMY2 PDK3 PHB2 MCTS1 HNRNPA1L2 TIMM50 ARHGAP20 POLD2 CCT6A LSM14A STIP1 KPNA4 RPS7 TSPYL1 CAPRIN1 DBR1 CIRBP IFT80 MRPL16 MACROH2A1 RPN1 ASCC1 IFT52 MYO6 RPL38 RPS29 PUF60 MSH2 PHB1 NXN STON2 VAPA WDR26 TUBB4A CWC15 COXFA4 GTF3C5 MRPL39 SERPINH1 UFD1 UBE2O H2AC1 ANGEL2 TMPO MCMBP ATP2A2 ACLY RCN2 RPL3 GRWD1 NSUN2 AKAP8 ALDH18A1 C1orf167 IPO4 SPRTN MRPS11 AAR2 TPP1 CANX EIF3K MRE11 RFC3 NXF1 TFCP2 HBS1L PRKACA MRPS16 ALKBH5 TIPIN DARS1 ASCL2 NUP188 NDUFAF5 RCC2 XRCC5 RCL1 NDUFS1 SUPT5H MSH6 NUP85 EIF3L NIFK HNRNPL OPA1 RNF2 MRPS31 PSMB2 TBPL2 SRSF1 MRPL22 EXOSC2 EEF2 PRKDC H4C1 SMARCA5
